Gene lists read by software from the paper's tables and supplementary files (Rummagene). Names were converted to human gene symbols, whatever the organism studied; row order is not kept.

Genes (54): TFAM, CD36, AGPAT1, FABP4, IL1B, ACLY, ELMO2, PLIN1, SAA2, PPARGC1A, PPARG, NRF1, IL18, TNFRSF12A, SERPINE1, SLC2A4, TNFRSF4, IRS2, LPL, GPAT4, SAA1, CIDEC, ADRB3, PNPLA2, RTN2, NAMPT, SCD, TCP1, CREB1, FASN, ABHD5, FAF2, RBP4, RTN1, PDE3B, ARF1, LIPE, MLXIPL, TNFRSF11B, RETN, LBP, ACSL3, ADIPOQ, RTN3, TMT1B, CCL2, RAB18, ANGPTL2, TNFRSF21, SREBF1, ELOVL6, ACSS2, IRS1, IL6
Column: OBY-31-171-s001.docx-4-Gene
Caption: siRNA used in this study was synthesized and purchased from GenePharma (Supporting Information Table **S1**)  Table S1. Primer sequences used in real‐time quantitative PCR and transient transfection. Table S2. Overview of participants sequencing and clinical data. Table S3. The clinical information of individuals we enrolled to extract PBMCs. Table S4. The quantification cycle threshold (CT) value of FSTL3 in PBMCs. Table S5. The relationship between FSTL3 mRNA expression and maker genes of adipose tissue function. Table S6. The Spearman partial relationship between serum FSTL3 levels and FSTL3 expression as well as clinical indices  Click here for additional data file

Paper: PMC10107713
